Paper: PMC12148585
Gene lists read by software from the paper's tables and supplementary files (Rummagene). Names were converted to human gene symbols, whatever the organism studied; row order is not kept.

Column: mmc1.pdf-14-Unnamed_2
Genes (14): AEBP1, ANKIB1, ARRB2, CBX1, CD59, CDK4, DLEC1, GPATCH2, IKBKB, ING1, ITGA3, LRRC69, PDPN, SAXO4
